Gene lists read by software from the paper's tables and supplementary files (Rummagene). Names were converted to human gene symbols, whatever the organism studied; row order is not kept.

Genes (9): ACAT1, ACAT2, CH25H, GAPDH, HMGCR, HMGCS1, LDLR, OLR1, SQLE
Column: 41598_2019_Article_43153.nxml--Symbol
Caption: a polyvinylidene difluoride (PVDF) membrane (Millipore) (200 mA, 2 h). Blots were blocked with **3**  List of antibodies used for Western blot and surface expression assaysPrimary antibodiesACAT-1ACAT-2CH25HLDLRSecondary antibodiesGoat anti-rabbit IgG Peroxidase conjugated

Paper: PMC6491585
